Paper: PMC10344479
Source: Rummagene, which extracts columns of genes from supplementary tables. Genes are given as human symbols even where the study used another organism, and not in the table's order.

Column: medi-102-e34330-s001.pdf-0-Unnamed_0
Genes (11): APC, ASXL1, BRCA2, KDR, KRAS, LRP1B, MGA, SLCO1B3, TCF7L2, TP53, ZFP36L2
